Gene lists read by software from the paper's tables and supplementary files (Rummagene). Names were converted to human gene symbols, whatever the organism studied; row order is not kept.

Genes (25): COQ8A EGFR ERBB4 DCLK1 CSNK1D AKT2 CDK9 MAPK3 BTK AURKB AURKA CDK3 AXL CHEK1 CSNK1G2 EPHA2 ERBB2 BRAF ALK BMPR2 DYRK1B AKT1 ACVR1B CSF1R CDK2
Column: mmc2.pdf-5-Unnamed_0

Genes (25): IGF1R MAP3K4 MAPK8 IKBKB PAK4 KIT INSR MAP2K1 MAPK10 MAPK9 PAK1 PAK2 PTK2 MAP2K2 MET MKNK1 STK11 MKNK2 MAP3K9 MARK3 FGFR2 FGFR3 FLT3 GSK3B MAPKAPK2
Column: mmc2.pdf-5-KINOMEscanTM_Kinase_Assays

Genes (25): PLK3 SRC NTRK1 PDGFRA KDR RAF1 PIM1 RET STK32C PIM2 TEK PDPK1 SRPK3 ROCK2 NUAK2 PRKCE PLK1 PIK3C2B PLK4 PIK3CG PDGFRB PIM3 TSSK1B PIK3CA ZAP70
Column: mmc2.pdf-5-Unnamed_1

Genes (14): FER CSK DCLK2 GCK DCLK1 EGFR CDK7 FES CSNK1A1 GSK3A CDK5 GSK3B PTK2 FYN
Column: mmc2.pdf-10-Kinase

Genes (19): LATS1 MAP3K2 MAP3K4 MAP2K4 JAK1 MAP2K6 MAP4K5 MAP2K2 MARK2 STK11 MAP3K5 STK10 IRAK4 MAP2K1 ILK MARK1 IRAK1 MAK MAP2K3
Column: mmc2.pdf-18-Kinase

Genes (16): MAP3K10 MET CDK14 NEK4 STK38L MARK2 NEK7 STK3 MAP3K9 MARK4 MARK3 STK24 MST1 NEK1 NIM1K OSR1
Column: mmc2.pdf-24-Kinase

Genes (13): PI4KA PIP4K2B PIP4K2C RIPK2 ROCK1 RIPK3 CDK11A EIF2AK2 PIP4K2A PIKFYVE PLK1 SIK3 PI4KB
Column: mmc2.pdf-35-Kinase

Paper: PMC11741898
